Source: Rummagene, which extracts columns of genes from supplementary tables. Genes are given as human symbols even where the study used another organism, and not in the table's order.

Genes (772): A2M ABCA7 ABCC11 ABCC8 ABCD1 ABRA ACE ACE2 ACHE ACP5 ACSL1 ACSM3 ACTN1 ADA ADAD1 ADAM10 ADAM17 ADAMTS13 ADAMTS4 ADAMTS5 ADAR ADD2 ADGRE5 ADIPOQ ADORA1 ADRA1A ADRA1B ADRB2 AFF1 AGT AGTR1 AHSG AIF1 AIRE AKAP12 AKR1B1 AKT1 ALB ALDH2 ALOX15 ALOX5 ALOX5AP AMPH ANGPT1 ANKRD1 ANPEP ANXA1 ANXA2 ANXA4 ANXA5 APCS APOA1 APOA4 APOB APOC3 APOD APOE APOH APP AQP4 ARHGAP45 ARMC9 ATF3 ATF5 ATIC ATP1A1 ATXN2 AVP AZGP1 B2M B3GAT1 BAD BAG4 BAK1 BAX BCL2L1 BCL2L11 BDKRB1 BDKRB2 BDNF BIRC2 BIRC3 BMP7 BPI BTLA BTNL2 C1GALT1 C1QA C1QTNF6 C1R C1S C3 C3AR1 C5AR1 C7 C9 CACNA1A CACNA1S CACNB2 CALCA CALCB CALCR CALD1 CALR CAMP CASP1 CASP10 CASP3 CASP7 CASP8 CASQ1 CAST CAT CBLB CCL11 CCL17 CCL19 CCL2 CCL20 CCL22 CCL7 CCL8 CCN2 CCN5 CCR1 CCR2 CCR3 CCR4 CCR5 CCR7 CCR8 CCR9 CCRL2 CD14 CD163 CD1A CD1B CD1C CD1D CD1E CD2 CD22 CD226 CD247 CD27 CD274 CD28 CD33 CD36 CD38 CD3E CD4 CD40LG CD44 CD46 CD48 CD5 CD55 CD58 CD68 CD69 CD7 CD72 CD74 CD80 CD83 CD86 CDA CDK4 CDKN1A CEACAM8 CEL CELA1 CETP CFH CFHR2 CFLAR CGA CHGA CHI3L1 CHIT1 CHRNA1 CHRNA3 CHRNB1 CHRND CHRNE CHUK CILP CLDN11 CLEC16A CLU CNP CNTNAP1 COL17A1 COL4A1 COL4A2 COL4A3 COL4A5 COMP CP CPE CREB1 CREBBP CREM CRH CRHBP CRP CSF1 CSF2 CSF3 CTLA4 CTSB CTSG CTSW CUL1 CX3CL1 CXCL1 CXCL10 CXCL12 CXCL5 CXCL8 CXCR1 CXCR2 CXCR3 CXCR4 CXCR5 CYP11A1 CYP1A2 CYP27B1 CYP2E1 DAXX DCK DCN DDC DEFA1 DEK DES DIO2 DLK1 DNASE1 DNMT1 DSC1 DSC2 DSC3 DSG1 DSG3 DSG4 DST EDIL3 EDN1 EDNRA EEF1D EGF EGR1 EIF2AK3 EIF4G1 ELANE ELAVL4 ELF3 ELP1 EMB ENG ENO1 ENPP1 ENPP2 ENTPD1 EPAS1 EPO ESR1 ETS1 EVPL F2 F5 F7 FABP2 FADD FAM177A1 FAS FASLG FBL FCAMR FCAR FCER1A FCGR2B FCRL3 FES FGA FGF1 FGF2 FGF3 FLG FLT3LG FN1 FOS FOXJ1 FOXP3 FOXR2 FSTL1 FZD5 G6PC2 GABRA3 GAD1 GAD2 GADD45G GAPDH GAS6 GAST GATA3 GATD3 GC GCG GCNT1 GFAP GGH GGT1 GHR GHRL GIP GLRA1 GLUL GOLGB1 GP6 GPI GPR119 GRIN2A GRK2 GRK5 GRM4 GSK3B GSR GSTM1 GSTM3 GSTP1 GUSB GZMA GZMB HAS1 HAVCR1 HBZ HDC HFE HGF HIF1A HLA-C HMOX1 HNF1A HNRNPA1 HNRNPA2B1 HOXC5 HPRT1 HSD11B2 HSF1 HSP90AA1 HSP90B1 HSPA1L HSPA4 HSPA5 HSPA8 HTR4 ICA1 ICAM1 ICAM3 ICOS ICOSLG IFIH1 IFNA1 IFNAR2 IFNB1 IFNG IFNGR1 IFNGR2 IGF1 IGF2R IGFALS IGFBP1 IGFBP2 IGFBP3 IGFBP4 IGFBP5 IGHMBP2 IKBKB IL10 IL10RA IL11 IL12A IL12B IL12RB1 IL12RB2 IL13 IL16 IL17RA IL18 IL1A IL1B IL1R1 IL1RN IL21 IL23R IL2RA IL3 IL33R IL4 IL4R IL5 IL6 IL6R IL6ST IL7 IL7R IL9R INHBA INSR IQGAP1 IRF1 IRF2 IRF5 IRS1 ISL1 ITGA1 ITGA2 ITGA2B ITGA4 ITGA6 ITGAL ITGAM ITGAX ITGB1 ITGB2 ITGB4 ITGB7 IYD JAG1 JCHAIN JUN KCNA3 KCNJ11 KCNRG KDR KIR3DL1 KLF5 KLHDC7A KLRB1 KLRC2 LAMC1 LAMP3 LAT LCAT LCK LCN2 LEP LILRB1 LILRB2 LINGO1 LIPC LMNB2 LMOD1 LPA LPL LRP2 LRP5 LRRC15 LTB4R2 LTBP1 LTBP2 LTF MAG MAP2K3 MAP2K6 MAP3K2 MAPK14 MAPK3 MAPK8 MBD2 MBD3L2 MBL2 MBP MCAM MECP2 MEFV METAP2 MICA MKI67 MMP1 MMP10 MMP11 MMP13 MMP19 MMP2 MMP3 MMP7 MMP8 MMP9 MNX1 MOBP MOG MPO MPZ MSN MST1R MTHFR MTNR1B MUSK MX1 MYC MYO9B MYOCD NAGA NAT2 NAXE NCAM1 NCF4 NCR1 NCR2 NEURL2 NEUROD1 NFAT5 NFKBIA NFKBIL1 NGF NGFR NIBAN1 NID1 NLRP3 NOS2 NOS3 NOTCH1 NPPA NPY NR1H2 NR3C1 NRG1 NTRK1 NTRK2 OAS1 OAS2 OMG OR51F2 OR51L1 OR52J3 OR52K2 OSM OXT P2RX7 PADI4 PAM PARP1 PAX4 PDCD1 PDE4D PDGFB PENK PF4 PGM1 PIGR PIGU PLA2G2A PLA2G2F PLA2G4A PLA2G7 PLAT PLAU PLAUR PLG PLP1 PLSCR1 PLTP PMP2 PNLIP PNMT POLG POLR1G POMC PON1 PON2 PPARG PPARGC1B PPBP PPL PPY PRDX1 PRDX2 PRDX4 PRF1 PRKAR1A PRKAR1B PRKCB PRKCH PRKCQ PRKCSH PRKCZ PRL PROC PRTN3 PSMB8 PTCRA PTGER4 PTGES PTGS1 PTGS2 PTHLH PTPN12 PTPN22 PTPN6 PTPRN PTPRN2 PTX3 RAPSN RARRES2 RBP4 RBPJ RDX RELA REN RET RETN RIPK2 RO60 RPL5 RPLP0 RPLP2 RPS6KB1 RTN4 RUNX1 S100A12 S100A4 S100A8 S100A9 SAA2 SCG2 SCGB1A1 SCN10A SCN8A SDHA SELE SELL SELP SELPLG SEMA3C SERPINA1 SERPINA6 SERPINB2 SERPING1 SERPINH1 SFRP2 SH2D1A SH3RF1 SHBG SIGLEC1 SKIL SLAMF1 SLC11A1 SLC14A1 SLC19A1 SLC1A2 SLC1A3 SLC22A4 SLC26A2 SLC26A4 SLC2A1 SLC2A2 SLC2A4 SLC30A8 SLC5A5 SLC9A1 SMAD2 SNRNP70 SNRPA SNRPB SNRPC SNRPD1 SNRPD3 SOD1 SOS1 SOX13 SP3 SPP1 SPTAN1 SPTBN1 SPTLC1 SPTLC2 SQSTM1 SSB STAT1 STAT3 STAT4 STAT6 SYT1 TACR1 TACR2 TACR3 TALDO1 TAP1 TAP2 TBP TBX21 TCF7 TCP10L TEK TF TFG TFPI TFRC TG TGFB1 TGFB2 TGFB3 TGFBR1 TGFBR2 TGM2 TGM3 THBD THBS1 THPO THRB THY1 TIMP2 TIMP3 TIRAP TLR2 TLR3 TLR4 TLR7 TLR8 TMEM18 TMIGD3 TNFAIP3 TNFRSF10B TNFRSF11B TNFRSF13C TNFRSF14 TNFRSF1A TNFRSF1B TNFRSF25 TNFRSF4 TNFRSF8 TNFSF10 TNFSF14 TNFSF4 TP53 TPI1 TPO TRAF1 TRAPPC10 TRH TRIM21 TSHR TSHZ2 TSPO TTR TXN TYMS UBTF UCN UCP2 UHMK1 USP11 VCAM1 VDR VEGFA VIP VWF WFS1 WNK1 WNT5A XDH XRCC1 XRCC6 XYLT1 XYLT2 YBX1 ZFYVE9 ZNF440
Column: 1471-2148-12-10-S1.XLS-Sheet1-Supplementary_Table1_Genomic_and_proteomic_features_of_Autoimmune_disease_Immunological_disease_gens_and_Immunological_genes
Caption: ds values in Ensembl. Finally we have constructed the dataset with a total of 78**1**  Additional file 1Supplementary Table S1. Genomic and proteomic features of Autoimmune disease, Immunological disease gens and Immunological genes  Click here for file

Genes (760): A2M ABCA7 ABCC11 ABCC8 ABCD1 ABRA ACE ACE2 ACHE ACP5 ACSL1 ACSM3 ACTN1 ADA ADAD1 ADAM10 ADAM17 ADAMTS13 ADAMTS4 ADAMTS5 ADAR ADD2 ADIPOQ ADORA1 ADORA3 ADRA1A ADRA1B ADRB2 AFF1 AGT AGTR1 AHSG AIF1 AIRE AKAP12 AKR1B1 AKT1 ALB ALDH2 ALOX15 ALOX5 ALOX5AP AMPH ANGPT1 ANKRD1 ANPEP ANXA1 ANXA2 ANXA4 ANXA5 APCS APOA1 APOA4 APOB APOC3 APOD APOE APOH APP AQP4 ARHGAP45 ARMC9 ATF3 ATF5 ATIC ATP1A1 ATXN2 AVP AZGP1 B2M B3GAT1 BAD BAG4 BAK1 BAX BCL2L1 BCL2L11 BDKRB1 BDKRB2 BIRC2 BIRC3 BMP7 BPI BTLA BTNL2 C1GALT1 C1QA C1R C1S C3 C3AR1 C5AR1 C7 C9 CACNA1A CACNA1S CACNB2 CALCA CALCB CALCR CALD1 CALR CALR3 CAMP CASP1 CASP10 CASP3 CASP7 CASP8 CASQ1 CAST CAT CBLB CCL11 CCL15 CCL17 CCL18 CCL19 CCL2 CCL20 CCL22 CCL3 CCL4 CCL7 CCL8 CCN2 CCN5 CCR1 CCR2 CCR3 CCR4 CCR5 CCR7 CCR8 CCR9 CCRL2 CD14 CD163 CD1A CD1B CD1C CD1D CD1E CD2 CD22 CD226 CD247 CD27 CD274 CD28 CD33 CD36 CD38 CD3E CD4 CD40LG CD44 CD46 CD48 CD5 CD55 CD58 CD68 CD69 CD7 CD72 CD74 CD80 CD83 CD86 CDA CDK4 CDKN1A CEACAM8 CEL CELA1 CETP CFH CFHR2 CFLAR CGA CHGA CHI3L1 CHIT1 CHRNA1 CHRNA3 CHRNB1 CHRND CHRNE CHUK CILP CLDN11 CLEC16A CLU CNP CNTNAP1 COL17A1 COL4A1 COL4A2 COL4A3 COL4A5 COMP CP CPE CREB1 CREBBP CREM CRH CRHBP CRP CSF1 CSF2 CSF3 CTLA4 CTSB CTSG CTSW CUL1 CX3CL1 CXCL1 CXCL10 CXCL12 CXCL5 CXCL8 CXCR1 CXCR2 CXCR3 CXCR4 CXCR5 CYP11A1 CYP1A2 CYP27B1 CYP2E1 DAXX DCK DCN DDC DEFA1 DEK DES DIO2 DLK1 DNASE1 DNMT1 DSC1 DSC2 DSC3 DSG1 DSG3 DSG4 DST EDIL3 EDN1 EDNRA EEF1D EGF EGR1 EIF2AK3 EIF4G1 ELANE ELAVL4 ELF3 ELP1 EMB ENG ENO1 ENPP1 ENPP2 ENTPD1 EPAS1 EPO ESR1 ETS1 EVPL F2 F5 F7 FABP2 FADD FAM177A1 FAS FASLG FBL FCAMR FCAR FCER1A FCGR2B FCRL3 FES FGA FGF1 FGF2 FGF3 FLG FLT3LG FN1 FOS FOXJ1 FOXP3 FOXR2 FSTL1 FZD5 G6PC2 GABRA3 GAD1 GAD2 GADD45G GAPDH GAS6 GAST GATA3 GATD3 GC GCG GCNT1 GFAP GGH GGT1 GHR GHRL GIP GLRA1 GLUL GOLGB1 GP6 GPI GPR119 GRIN2A GRIN2B GRK2 GRK5 GRM4 GSK3B GSR GSTM1 GSTM3 GSTP1 GUSB GZMA GZMB HAS1 HAVCR1 HBZ HDC HFE HGF HIF1A HLA-C HMOX1 HNRNPA1 HNRNPA2B1 HOXC5 HPRT1 HSD11B2 HSF1 HSP90AA1 HSP90B1 HSPA1L HSPA4 HSPA5 HSPA8 HTR4 ICA1 ICAM1 ICAM3 ICOS ICOSLG IFIH1 IFNA1 IFNAR2 IFNB1 IFNG IFNGR1 IFNGR2 IGF1 IGF2R IGFALS IGFBP1 IGFBP2 IGFBP3 IGFBP4 IGFBP5 IGHMBP2 IKBKB IKBKE IL10 IL10RA IL11 IL12A IL12B IL12RB1 IL12RB2 IL13 IL16 IL17RA IL18 IL1A IL1B IL1R1 IL1RN IL21 IL23R IL2RA IL3 IL33R IL4 IL4R IL5 IL6 IL6R IL6ST IL7 IL7R IL9R INHBA INSR IQGAP1 IRF1 IRF2 IRF5 IRS1 ISL1 ITGA1 ITGA2 ITGA2B ITGA4 ITGA6 ITGAL ITGAM ITGAX ITGB1 ITGB2 ITGB4 ITGB7 IYD JAG1 JCHAIN JUN KCNA3 KCNJ11 KCNRG KDR KIR3DL1 KLF5 KLHDC7A KLRB1 KLRC2 LAMC1 LAMP3 LAT LCAT LCK LCN2 LEP LILRB1 LILRB2 LINGO1 LIPC LMNB2 LMOD1 LPA LPL LRP2 LRP5 LRRC15 LTB4R2 LTBP1 LTBP2 LTF MAG MAP2K3 MAP2K6 MAP3K2 MAPK14 MAPK3 MAPK8 MBD2 MBD3L2 MBL2 MBP MCAM MECP2 MEFV METAP2 MICA MKI67 MMP1 MMP10 MMP11 MMP12 MMP13 MMP19 MMP2 MMP3 MMP7 MMP8 MMP9 MNX1 MOBP MOG MPO MPZ MSN MST1R MTHFR MTNR1B MUSK MX1 MYC MYO9B MYOCD NAGA NAT2 NAXE NCAM1 NCF4 NCR1 NCR2 NEURL2 NEUROD1 NGF NGFR NIBAN1 NID1 NLRP3 NOS2 NOS3 NOTCH1 NPPA NPY NR1H2 NR3C1 NRG1 NTRK1 NTRK2 OAS1 OAS2 OMG OR51F2 OR51L1 OR52J3 OR52K2 OSM OXT P2RX7 PADI4 PAM PARP1 PAX4 PDCD1 PDE4D PDGFB PENK PF4 PGM1 PIGR PIGU PLA2G2A PLA2G2F PLA2G4A PLA2G7 PLAT PLAU PLAUR PLG PLP1 PLSCR1 PLTP PMP2 PNLIP PNMT POLG POLR1G POMC PON1 PON2 PPARG PPARGC1B PPBP PPL PPY PRDX1 PRDX2 PRDX4 PRF1 PRKAR1A PRKAR1B PRKCB PRKCH PRKCQ PRKCSH PRKCZ PRL PROC PRTN3 PSMB8 PTCRA PTGER4 PTGES PTGS1 PTGS2 PTHLH PTPN12 PTPN22 PTPN6 PTPRN PTPRN2 PTX3 RAPSN RARRES2 RBP4 RBPJ RDX RELA REN RET RETN RIPK2 RO60 RPL5 RPLP0 RPLP2 RPS6KB1 RTN4 RUNX1 S100A12 S100A4 S100A8 S100A9 SAA2 SCG2 SCGB1A1 SCN10A SCN8A SDHA SELE SELL SELP SELPLG SEMA3C SERPINA1 SERPINA6 SERPINB2 SERPING1 SERPINH1 SFRP2 SH2D1A SH3RF1 SHBG SIGLEC1 SKIL SLAMF1 SLC11A1 SLC14A1 SLC19A1 SLC1A2 SLC1A3 SLC22A4 SLC26A2 SLC26A4 SLC2A1 SLC2A2 SLC2A4 SLC30A8 SLC5A5 SLC9A1 SMAD2 SNRNP70 SNRPA SNRPB SNRPC SNRPD1 SNRPD3 SOD1 SOD2 SOS1 SOX13 SP3 SPP1 SPTAN1 SPTBN1 SPTLC1 SPTLC2 SQSTM1 SSB STAT1 STAT3 STAT4 STAT6 SYT1 TACR1 TACR2 TACR3 TALDO1 TAP1 TAP2 TBP TBX21 TCF7 TCP10L TEK TF TFG TFPI TFRC TG TGFB1 TGFB2 TGFB3 TGFBR1 TGFBR2 TGM2 TGM3 THBD THBS1 THPO THRB THY1 TIMP2 TIMP3 TIRAP TLR2 TLR3 TLR4 TLR7 TLR8 TMEM18 TP53 TPI1 TPO TRAF1 TRAPPC10 TRH TRIM21 TSHR TSHZ2 TSPO TTR TXN TYMS UBTF UCN UCP2 UHMK1 USP11 VCAM1 VDR VEGFA VIP VWF WFS1 WNK1 WNT5A XDH XRCC1 XRCC6 XYLT1 XYLT2 YBX1 ZFYVE9
Column: 1471-2148-12-10-S1.XLS-Sheet1-Unnamed_1

Genes (673): ABCA6 ABCB1 ABCC1 ABCC3 ABCC4 ABCC5 ABCG2 ABL1 ACKR3 ACP3 ACSL3 ACTB ACTR2 ADAM12 ADAM15 ADAM2 ADAM33 ADAM9 ADAMDEC1 ADAMTS1 ADCY9 ADCYAP1 ADD3 ADM2 ADORA2B AFF3 AFF4 AHI1 AICDA AKR1A1 ALDH1L1 ALK AMBP ANGPT2 ANGPT4 ANTXR2 AP3D1 APAF1 APOBEC3F ARG2 ARHGAP20 ARID5B ARL11 ASAH1 ASNS ATF4 ATM AVEN BAALC BACH2 BAG3 BATF BATF3 BAZ2A BCL10 BCL11A BCL11B BCL2A1 BCL2L13 BCL2L2 BCL3 BCL6 BCL9 BCLAF1 BCR BID BLM BLMH BLNK BMF BMI1 BMP2 BNIP3 BRCA2 BSG BUB1 BUB1B C1QTNF7 C5 CADM1 CALB1 CAPN2 CARS1 CASP8AP2 CASP9 CBFB CBL CCL1 CCL24 CCL27 CCNC CCND1 CCND2 CCND3 CCNH CCNT1 CCR10 CD109 CD160 CD180 CD19 CD200 CD209 CD244 CD34 CD37 CD3D CD3G CD47 CD6 CD79B CD81 CD82 CD8A CD8B CD9 CDC25A CDC25B CDC25C CDC37 CDC42 CDC45 CDC6 CDH1 CDH5 CDK1 CDK10 CDK2 CDK5R2 CDK6 CDKN1B CDKN2B CEBPB CEBPE CEBPG CFTR CHEK1 CHEK2 CHIA CHRM2 CHRM3 CHRM5 CKB CLCA1 CLEC4M CLIP1 CLTC CMA1 CNTN2 COL18A1 COPS5 CORO1A CRKL CSE1L CSF1R CTHRC1 CTNNB1 CTSD CTSK CTSS CUL5 CXCR6 CYBA CYP1B1 CYP2B6 CYP2C19 CYP3A4 CYP3A5 DAB2 DAD1 DAP3 DAPK1 DAZAP1 DCD DCLRE1C DDX1 DDX51 DEFA5 DEFB1 DGCR2 DHX32 DIABLO DKK1 DNTT DOK1 DPP10 DPP4 E2F1 E2F4 EBF1 ECH1 EDNRB EGFR EIF2AK2 EIF4A2 EIF4EBP1 EML1 EMSY ENC1 EP300 EPHX1 EPHX2 EPX ERBB2 ERCC1 ERG ERN1 ETV6 ETV7 EZH2 F11 F13A1 F2R F2RL1 F3 FADS2 FANCD2 FBLN5 FCGR1A FCRL4 FCRL5 FEN1 FEZ1 FGF6 FGF7 FGFR1 FGFR1OP2 FGFR3 FHIT FLT1 FLT3 FLT4 FOXN1 FOXN2 FOXO1 FOXP1 FPGS FPR1 FRZB FSCN1 FSHB FUT2 FYN FZD3 GALNT13 GBP1 GCSAM GIPC2 GLI1 GNPTAB GPC5 GPR15 GPR17 GPR19 GPT GRB7 GRN GSN GSTO1 HARS1 HBEGF HCK HDAC1 HDAC2 HEXIM2 HGFAC HIC1 HLF HLX HMGB1 HMGCR HMHB1 HMMR HNMT HNRNPC HOXA11 HOXA4 HOXA5 HOXA7 HOXA9 HOXB9 HOXD4 HPGDS HPSE HRAS HRG HRH1 HRH2 HSPB1 IDO1 IGDCC4 IGF1R IKZF1 IKZF3 IL11RA IL25 IL2RB IL5RA IL9 IMPDH1 INA ING1 ING4 IPO7 IRAG2 IRAK3 IRAK4 IRF4 ITGA5 ITGAE ITGAV IVL JAG2 JAK1 JAK2 JTB KARS1 KCTD18 KITLG KLF4 KLK10 KLK13 KLK5 KLK7 KLK8 KLRD1 KNG1 KNL1 KRAS LAG3 LAIR1 LALBA LAMP1 LBR LCP1 LEF1 LGALS1 LGALS3 LGALS3BP LGALS9 LIG4 LITAF LMO1 LMO2 LRP1B LRRC8A LSP1 LTC4S LYL1 LYST MAD2L1 MADCAM1 MAF MAGI1 MALT1 MAP2 MAP2K1 MAP3K5 MAZ MCL1 MDM2 MEF2D MEIS1 MET MGMT MLH1 MLLT1 MLLT10 MLLT3 MME MPLKIP MRE11 MS4A1 MS4A2 MSH2 MTAP MTMR11 MTOR MUC1 MUC16 MUC2 MVK MYB MYBL1 MYCL MYCN MYD88 MYEOV MYL9 MYO1G MYO5A MYO5B MYOD1 NBN NCF2 NCOA2 NCOR2 NCR3 NDUFB1 NELFA NFATC1 NFKB2 NFKBIE NHEJ1 NHERF1 NLRC4 NMT1 NOD2 NOS1 NOTCH2 NPAS2 NPAT NPSR1 NQO1 NR1I2 NR2F6 NRAS NSD2 NTF3 NTRK3 NUP214 NUP88 OCLN ODC1 OLIG2 OPRD1 OPRK1 OR51A7 OR5P2 OSCP1 OSR1 PACRG PAICS PAK1 PAK2 PAPPA PARP9 PAX2 PAX5 PAX7 PBK PBX1 PBX3 PCLAF PCMTD1 PCNA PCSK1 PCSK6 PCSK7 PDCD2 PDE4A PDE4B PDGFRB PDZK1 PEBP1 PER2 PIAS3 PICALM PIK3R1 PILRB PIM1 PIP PITPNB PLA2G4D PLCG2 PLEC PLK1 PMAIP1 PMEL PMEPA1 PML PMS1 PNMA5 POLB POLM POSTN POU2AF1 POU2F2 PRAME PRDM1 PRDM16 PRDM2 PRG2 PRKCA PRKCE PRKD1 PRKN PROM1 PTAFR PTEN PTGDR PTGDR2 PTGDS PTGER2 PTGER3 PTK2 PTK2B PTPN1 PTPN11 PTPRO PURA PXDNL PXN RAB27A RAB2A RAC1 RAD23A RAD51 RAD54L RAF1 RAG1 RANBP17 RAP1GDS1 RARA RASSF1 RB1 RBL2 RCBTB1 REL RFX5 RFXANK RFXAP RHOH RNASE2 RNASE7 RPA1 RPS6 RUNX1T1 RUNX2 RUVBL1 RXFP2 S100A7 SARNP SART1 SBDS SCGB3A2 SDC1 SENP6 SEPTIN5 SERPINB5 SERPINB9 SFN SFRP1 SFRP4 SFTPB SFTPD SGCZ SHMT1 SKP2 SLC25A1 SLC29A1 SLC2A14 SLC2A3 SLC35C1 SLPI SMARCAL1 SMARCB1 SMPD1 SOCS1 SOX11 SOX2 SP1 SP7 SPI1 SPINK5 SPN SPRYD7 SPTB SRC SREBF1 SRI SRPK1 SRSF1 SRSF3 SSC4D ST6GAL1 ST8SIA1 STAB1 STAT5A STAT5B STIL STMN1 SULF1 SWAP70 SYCP1 SYK SYNJ2 SYT2 TACC3 TAL1 TBC1D4 TBX1 TBXA2R TCF3 TCL1A TCL1B TCTA TERF1 TERF2 TERT TGFA TIA1 TIAM2 TIE1 TINF2 TJP1 TK1 TLE1 TLR1 TLX1 TLX3 TNFAIP6 TNFRSF10A TNFRSF10D TNFRSF11A TNFSF11 TNFSF8 TOP1 TP73 TPM1 TPM3 TPMT TRAF2 TRAF3 TRAF5 TRIM13 TRIM29 TRIM3 TRIM5 TSC1 TSG101 TSN TSPAN16 TUBB TUBB1 TYK2 TYRO3 UBR3 UGCG UMOD UNG USF1 USP18 VAV1 VCL VCP VIM VIPR1 VPS37B VPS37C WEE1 WIF1 WNT10A WNT16 WNT3 WNT3A WNT5B WNT9A WWOX XBP1 XCL1 XRCC3 XRCC4 XRCC5 YES1 YY1 ZAP70 ZFYVE27 ZNF175 ZNF382 ZNF648 ZNF74 ZNF831
Column: 1471-2148-12-10-S1.XLS-Sheet1-Unnamed_10

Genes (662): ABCA6 ABCB1 ABCC1 ABCC3 ABCC4 ABCC5 ABCG2 ABL1 ACKR3 ACP3 ACSL3 ACTB ACTR2 ADAM12 ADAM15 ADAM2 ADAM33 ADAM9 ADAMDEC1 ADAMTS1 ADCY9 ADCYAP1 ADD3 ADM2 ADORA2B AFF3 AFF4 AHI1 AICDA AKR1A1 ALDH1L1 ALK AMBP ANGPT2 ANGPT4 ANTXR2 AP3D1 APAF1 APOBEC3F ARG2 ARHGAP20 ARID5B ARL11 ASAH1 ASNS ATF4 ATM AVEN BAALC BACH2 BAG3 BATF BATF3 BAZ2A BCL10 BCL11A BCL11B BCL2A1 BCL2L13 BCL2L2 BCL3 BCL6 BCL9 BCLAF1 BCR BID BLM BLMH BLNK BMF BMI1 BMP2 BNIP3 BRCA2 BSG BUB1 BUB1B C5 CADM1 CALB1 CAPN2 CARS1 CASP8AP2 CASP9 CBFB CBL CCL1 CCL16 CCL24 CCL27 CCNC CCND1 CCND2 CCND3 CCNH CCNT1 CCR10 CD109 CD160 CD180 CD19 CD200 CD209 CD244 CD34 CD37 CD3D CD3G CD47 CD6 CD79B CD81 CD82 CD8A CD8B CD9 CDC25A CDC25B CDC25C CDC37 CDC42 CDC45 CDC6 CDH1 CDH5 CDK1 CDK10 CDK2 CDK5R2 CDK6 CDKN1B CDKN2B CEBPB CEBPE CEBPG CFTR CHEK1 CHEK2 CHIA CHN2 CHRM2 CHRM3 CHRM5 CKB CLCA1 CLEC4M CLIP1 CLTC CMA1 CNTN2 COL18A1 COPS5 CORO1A CRKL CSE1L CSF1R CTHRC1 CTNNB1 CTSD CTSK CTSS CUL5 CXCR6 CYBA CYP1B1 CYP2B6 CYP2C19 CYP3A4 CYP3A5 DAB2 DAD1 DAP3 DAPK1 DAZAP1 DCD DCLRE1C DDX1 DDX51 DEFA5 DEFB1 DGCR2 DHX32 DIABLO DKK1 DNTT DOK1 DPP10 DPP4 E2F1 E2F4 EBF1 ECH1 EDNRB EGFR EIF2AK2 EIF4A2 EIF4EBP1 EML1 EMSY ENC1 EP300 EPHX1 EPHX2 EPX ERBB2 ERCC1 ERG ERN1 ETV6 ETV7 EZH2 F11 F13A1 F2R F2RL1 F3 FADS2 FANCD2 FBLN5 FCGR1A FCRL4 FCRL5 FEN1 FEZ1 FGF6 FGF7 FGFR1 FGFR1OP2 FGFR3 FHIT FLT1 FLT3 FLT4 FOXN1 FOXN2 FOXO1 FOXP1 FPGS FPR1 FRZB FSCN1 FSHB FUT2 FYN FZD3 GALNT13 GBP1 GCSAM GIPC2 GLI1 GNPTAB GPC5 GPR15 GPR17 GPR19 GPT GRB7 GRN GSN GSTO1 HARS1 HBEGF HCK HDAC1 HDAC2 HEXIM2 HGFAC HIC1 HLF HLX HMGB1 HMGCR HMHB1 HMMR HNMT HNRNPC HOXA11 HOXA4 HOXA5 HOXA7 HOXA9 HOXB9 HOXD4 HPGDS HPSE HRAS HRG HRH1 HRH2 HSPB1 IDO1 IGDCC4 IGF1R IKZF1 IKZF3 IL11RA IL25 IL2RB IL5RA IL9 IMPDH1 INA ING1 ING4 IPO7 IRAG2 IRAK3 IRAK4 IRF4 ITGA5 ITGAE ITGAV IVL JAG2 JAK1 JAK2 JTB KARS1 KCTD18 KITLG KLF4 KLK10 KLK13 KLK5 KLK7 KLK8 KLRD1 KNG1 KNL1 KRAS LAG3 LAIR1 LALBA LAMP1 LBR LCP1 LEF1 LGALS1 LGALS3 LGALS3BP LGALS9 LIG4 LITAF LMO1 LMO2 LRP1B LRRC8A LSP1 LTC4S LYL1 LYST MAD2L1 MADCAM1 MAF MAGI1 MALT1 MAP2 MAP2K1 MAP3K5 MARCKS MAZ MCL1 MDM2 MEF2D MEIS1 MET MGMT MLH1 MLLT1 MLLT10 MLLT3 MLLT6 MME MPLKIP MRE11 MS4A1 MS4A2 MSH2 MTAP MTMR11 MTOR MUC1 MUC16 MUC2 MVK MYB MYBL1 MYCL MYCN MYD88 MYEOV MYL9 MYO1G MYO5A MYO5B MYOD1 NBN NCF2 NCOA2 NCOR2 NCR3 NDUFB1 NELFA NHEJ1 NHERF1 NLRC4 NMT1 NOD2 NOS1 NOTCH2 NPAS2 NPAT NPSR1 NQO1 NR1I2 NR2F6 NRAS NSD2 NTF3 NTRK3 NUP214 NUP88 OCLN ODC1 OLIG2 OPRD1 OPRK1 OR51A7 OR5P2 ORAI1 OSCP1 OSR1 PACRG PAICS PAK1 PAK2 PAPPA PARP9 PAX2 PAX5 PAX7 PBK PBX1 PBX3 PCLAF PCMTD1 PCNA PCSK1 PCSK6 PCSK7 PDCD2 PDE4A PDE4B PDGFRB PDZK1 PEBP1 PER2 PIAS3 PICALM PIK3R1 PILRB PIM1 PIP PITPNB PLA2G4D PLCG2 PLEC PLK1 PMAIP1 PMEL PMEPA1 PML PMS1 PNMA5 POLB POLM POSTN POU2AF1 POU2F2 PRAME PRDM1 PRDM16 PRDM2 PRG2 PRKCA PRKCE PRKD1 PRKN PROM1 PTAFR PTEN PTGDR PTGDR2 PTGDS PTGER2 PTGER3 PTK2 PTK2B PTPN1 PTPN11 PTPRO PURA PXDNL PXN RAB27A RAB2A RAC1 RAD23A RAD51 RAD54L RAF1 RAG1 RANBP17 RAP1GDS1 RARA RASSF1 RB1 RBL2 RCBTB1 REL RFX5 RFXANK RFXAP RHOH RNASE2 RNASE7 RPA1 RPS6 RUNX1T1 RUNX2 RUVBL1 RXFP2 S100A7 SARNP SART1 SBDS SCGB3A2 SDC1 SENP6 SERPINB5 SERPINB9 SFN SFRP1 SFRP4 SFTPB SFTPD SGCZ SHMT1 SKP2 SLC25A1 SLC29A1 SLC2A14 SLC2A3 SLC35C1 SLPI SMARCAL1 SMARCB1 SMPD1 SOCS1 SOX11 SOX2 SP1 SP7 SPI1 SPINK5 SPN SPRYD7 SPTB SRC SREBF1 SRI SRPK1 SRSF1 SRSF3 SSC4D ST6GAL1 ST8SIA1 STAB1 STAT5A STAT5B STIL STMN1 SULF1 SWAP70 SYCP1 SYK SYNJ2 SYT2 TACC3 TAL1 TBC1D4 TBX1 TBXA2R TCF3 TCL1A TCL1B TCTA TERF1 TERF2 TERT TGFA TIA1 TIAM2 TIE1 TJP1 TK1 TLE1 TLR1 TLX1 TLX3 TOP1 TP73 TPM1 TPM3 TPMT TRAF2 TRAF3 TRAF5 TRIM13 TRIM29 TRIM3 TRIM5 TSC1 TSG101 TSN TSPAN16 TUBB TUBB1 TXNIP TYK2 TYRO3 UBR3 UGCG UMOD UNG USF1 USP18 VAV1 VCL VCP VIM VIPR1 VPS37B VPS37C WEE1 WIF1 WNT10A WNT16 WNT3 WNT3A WNT5B WNT9A WWOX XBP1 XCL1 XRCC3 XRCC4 XRCC5 YES1 YY1 ZAP70 ZFYVE27
Column: 1471-2148-12-10-S1.XLS-Sheet1-Unnamed_11

Paper: PMC3347981 (part 1 of 3)
